Gene lists read by software from the paper's tables and supplementary files (Rummagene). Names were converted to human gene symbols, whatever the organism studied; row order is not kept.

Genes (136): AHI1, AHSA1, AKAP12, ALG14, ALG8, ANGPTL4, ANKRD22, ANKRD37, APBA1, ARG2, ATP9A, BEND5, C1GALT1C1, CA2, CAB39L, CARD6, CBX5, CCDC3, CCDC47, CCDC86, CCL20, CCL3, CCL4, CCL5, CCND2, CCT5, CD86, CDK6, CDKN2D, CELF2, CENPV, CHEK1, CISH, COL15A1, COL6A3, CSF2, CTPS1, DEPDC1, DHRS9, DKC1, DNAJC12, DOK5, DSE, EGR3, EIF5A, EMP1, ERRFI1, EVI5, EXOC2, FAM110C, FEN1, FGD2, FIGNL1, FLT1, FNIP2, FUS, GPR85, GPR87, GRPEL1, HBEGF, HELLS, HMGCS1, HMMR, HPGDS, HSP90AA1, HSPA1A, HSPH1, IER3, IFNG, IL17A, IL17F, IL2, IL9, JAM2, KCTD11, KIF20A, KLF7, LAPTM4B, LIF, LTA, LYAR, MAK, MAST4, MELK, MKI67, MYC, MYOF, NAMPT, NAPSA, NCR3, NETO2, NME1, NOLC1, NOP16, ODC1, OSBPL10, OSM, PAICS, PAK1IP1, PALLD, PDCD2L, PDIA3, POLE2, PPID, PPP2R2D, PSME3, RAD9A, RALGDS, RANBP1, RHOB, RUNX1, S100A2, SAP30, SEPHS1, SGK1, SLC25A4, SOD2, SOX2, STIMATE, SYP, THUMPD2, TMEM165, TMEM41A, TNF, TNFSF14, TRIM43, UBXN8, UCHL1, UCHL3, UCK2, UTP4, WDR12, WDR4, WDR75, XIAP, ZNF165
Column: jciinsight-10-191354-s195.xlsx-Signatures-NaCl-Th17-_GSE42569

Genes (164): ABCG1, ACIN1, ACSL4, ADI1, ASB3, ASRGL1, BCAT1, BCDIN3D, BCL2L1, BDH2, BTBD19, C2CD3, CAMTA1, CCDC9, CCL20, CCR6, CD226, CD24, CD40LG, CD44, CD5L, CD84, CDS2, CENPM, CEP55, CEP57, CHD2, COG6, CSNK1E, CTLA4, CYLD, CYSLTR1, DAPL1, DEGS1, DHX9, DOT1L, DUSP4, EBI3, ECE1, EEA1, EGR2, EXOSC1, EXT1, FASTKD2, FCMR, FDX1, FOXP1, GADD45B, GALK1, GATM, GBP2, GEM, GNG10, GNPDA2, GPR65, GTF2E1, GTPBP4, H4C4, HIVEP3, ICAM1, ID3, IER3, IFI35, IKZF3, IL16, IL17A, IL18R1, IL2, IL21R, IL24, IL4R, IL9, IMPA2, INO80C, INPP5B, INSL6, IRAK1, IRF1, IRF2, IRF4, ITGAV, ITM2A, KIF5B, LAG3, LINS1, LTA, MAF1, MAGOHB, MAPKAPK2, MAPKAPK3, MAPRE2, MED21, METTL16, MOV10, MRPS22, MTA3, MTPAP, N4BP1, NEK6, NFKBID, NGDN, NGLY1, NHEJ1, NIF3L1, NIP7, OLFM2, PDCD1, PDGFB, PDLIM5, PDSS1, PIK3R1, PIN4, PLEK, POLB, PPAN, PPID, PPP1R8, PRKCSH, PROCR, PSRC1, RAMP1, REL, RHOF, RIPK3, RNF181, RPF2, SASH3, SERPINF1, SH2D1A, SIRAL2, SIRT6, SLA, SLC15A3, SLC25A13, SLC35A1, SLC66A3, SMAP1, SOCS2, SP3, SPSB3, STAG1, STAT4, STAT5B, STK38L, SUSD3, SYTL3, TACC3, TBL2, TGM2, TM2D3, TMEM109, TNF, TNFSF9, TPR, TREML2, TRMU, TSPAN6, TTC27, TYW3, UBA3, ZBTB32, ZFP36, ZNG1A, ZUP1
Column: jciinsight-10-191354-s195.xlsx-Signatures-Pathogenic_Th17_-_GSE74833

Paper: PMC12487690
